Paper: PMC10603098
Source: Rummagene, which extracts columns of genes from supplementary tables. Genes are given as human symbols even where the study used another organism, and not in the table's order.

Column: 41467_2023_42517_MOESM4_ESM.xlsx-Fig_2a_and_Supp_Fig_2-Perozzo_et_al_Source_Data_related_to_Fig_2a_and_Supp_Fig_2; 41467_2023_42517_MOESM4_ESM.xlsx-Fig_2a_and_Supp_Fig_2-Unnamed_4; 41467_2023_42517_MOESM4_ESM.xlsx-Fig_2a_and_Supp_Fig_2-Unnamed_8
Caption: Source Data
Genes (1478): A2ML1 AAK1 ABCB7 ABCB9 ABCD2 ABCD3 ABCE1 ABCF1 ABCF2 ABHD3 ABHD6 ABI1 ABI2 ACAA1 ACACA ACACB ACAD8 ACAD9 ACAP2 ACAT1 ACBD5 ACLY ACOT7 ACOT8 ACOT9 ACSF2 ACSL3 ACSL6 ACTB ACTG1 ACTN1 ACTN2 ACTN4 ADAR ADCY1 ADCY2 ADCY5 ADCY9 ADD1 ADD2 ADNP AFAP1 AGAP1 AGAP2 AGAP3 AGFG1 AGFG2 AGK AGO1 AGO2 AHI1 AHSA1 AIFM1 AIFM3 AIMP1 AIMP2 AJM1 AKAP5 AKAP9 ALDH18A1 ALDH2 ALDH5A1 ALDOA ALDOC ALG2 ALMS1 ALS2 ALYREF AMD1 AMOT AMPD2 AMPD3 AMPH AMT ANK1 ANK2 ANK3 ANLN ANXA11 ANXA2 ANXA6 AP1B1 AP1M1 AP2A1 AP2A2 AP2B1 AP2M1 AP2S1 AP3B2 AP3D1 AP3M1 AP3M2 AP3S1 AP3S2 APBA1 APC APLP2 APOBEC3H APOD APOE AQP4 ARAF ARF4 ARF5 ARF6 ARL4C ARL6 ARL6IP5 ARL8A ARL8B ARMC6 ARPC2 ARPC3 ARPC4 ARX ASAH1 ASAP1 ASCC1 ASCC3 ASPNAT ASTN1 ATAD1 ATG7 ATG9A ATP5ME ATP5MG ATP5PD ATP5PO ATP6AP2 ATP6V0A1 ATP6V0C ATP6V1D ATP6V1F ATP9A ATXN2 AZGP1 AZI2 BAAT BACE1 BAG2 BAG5 BAG6 BANF1 BASP1 BAZ2B BCAP31 BCAR1 BCAS1 BCR BDH1 BICD1 BIN1 BLMH BMP1 BMP2K BNIP1 BRCA2 BRK1 BRSK1 BSCL2 BSN BTAF1 BTBD9 C12orf57 C1QA C1QB C1QBP C1QC C1QL2 C1QL3 C2CD3 C2CD5 CAB39 CADM3 CALB1 CALD1 CALR CALU CAMKV CAPZB CASK CAV1 CBLN1 CBLN3 CBX3 CCAR2 CCDC88A CCDC88C CCP110 CCSAP CCT6A CD34 CD47 CD81 CDC42 CDC42BPA CDC42BPB CDC42EP1 CDC5L CDH11 CDIP1 CDIPT CDK17 CDK18 CDK5 CDKL3 CDKL5 CDS2 CDSN CELF2 CELF4 CENPE CENPF CENPU CEPT1 CERS1 CHD9 CHMP3 CHMP5 CHMP6 CHP1 CHTOP CILK1 CIRBP CISD1 CISD3 CKAP4 CKAP5 CLCN3 CLINT1 CLIP1 CLIP2 CLIP3 CLMN CLPB CLPX CMC1 CNDP2 CNIH2 CNIH3 CNNM1 CNOT1 CNOT3 CNOT7 CNOT9 CNR1 CNTN1 CNTRL COPS4 COPS5 COPS7A CORO6 COX15 COX5A COX5B CPNE4 CPNE6 CPNE8 CPSF1 CPSF2 CPSF3 CPSF4 CPSF6 CPSF7 CPT1A CPT1C CRIP2 CROCC CRYM CSDE1 CSE1L CSN2 CSN3 CSNK2B CSRP1 CTBP1 CYCS CYLD CYRIA CYTH3 DAAM1 DAAM2 DAD1 DAO DAPK3 DCAF7 DCD DCLK1 DCLK2 DCTN1 DCTN2 DCTN3 DCTN4 DCX DDB1 DDOST DDX1 DDX17 DDX20 DDX3X DDX3Y DDX4 DDX5 DDX50 DDX6 DECR1 DECR2 DERL1 DGKB DGKD DGKE DGKG DGKI DGKZ DHCR7 DHX15 DHX30 DHX35 DHX36 DHX57 DHX9 DIDO1 DIP2B DIP2C DISC1 DKC1 DLD DLG1 DLG2 DLG3 DLG4 DLG5 DMD DMWD DMXL1 DMXL2 DNA2 DNAH9 DNM1L DNM2 DNPEP DOC2A DOCK3 DOCK4 DOCK5 DOCK7 DOCK8 DOCK9 DPM1 DPP10 DPP6 DPRX DRG1 DSC1 DSG1 DTNA DZIP3 ECH1 ECI2 ECT2 EDC3 EDC4 EEA1 EEF1A1 EEF1B2 EEF1D EEF1G EEF2 EEFSEC EEPD1 EFHD2 EFR3B EHD1 EHD3 EI24 EIF3A EIF3B EIF3E EIF3F EIF3I EIF3L ELAVL1 ELMO1 ELMO2 ELP1 ELP3 EMC1 EMC10 EMC2 EMC3 EMC4 EMC6 EMC7 EMC8 EMD ENAH ENPP6 EPB41 EPB42 EPHA4 EPHX4 EPN1 EPN2 EPPK1 EPS15 ERBB2 ERBB4 ERBIN ERC2 ERH ERMP1 ERVMER34-1 ETFA ETFB EVL EWSR1 EXOC1 EXOC2 EXOC3 EXOC4 EXOC5 EXOC7 EXOC8 EXOG FAAH FABP5 FADS1 FADS2 FAF2 FAHD1 FAIM2 FARP1 FAS FAT2 FBLL1 FBXO41 FBXO6 FBXW11 FCHO2 FGD6 FHAD1 FHL1 FHOD3 FIBP FIS1 FKBP8 FLII FLOT1 FLOT2 FMN1 FMNL2 FMO2 FMR1 FRG1 FRY FRYL FSIP2 FUS FXR1 FXR2 FYN FYTTD1 G3BP1 G3BP2 GAK GAR1 GAS7 GATD3 GCDH GCN1 GDAP1 GET1 GET3 GET4 GFAP GFM1 GFOD1 GFPT1 GGCT GGT7 GHITM GIPC1 GIT1 GIT2 GLRA1 GLRA2 GLRB GMPR2 GNA11 GNA12 GNA13 GNAI1 GNAI2 GNAO1 GNAQ GNAZ GNB5 GOPC GOSR1 GPAM GPC1 GPC4 GPD1L GPD2 GPHN GPM6A GPM6B GPR26 GPRASP1 GPX1 GPX4 GRB2 GREM1 GRIA1 GRIA2 GRIA3 GRIA4 GRID1 GRID2 GRIK1 GRIK2 GRIK4 GRIK5 GRIP1 GRM1 GRM2 GRM3 GRM4 GRM5 GRM7 GSDMA GSG1L GSK3A GSK3B GSTK1 GSTP1 GSTZ1 GUF1 GULP1 GYS1 H1-0 H1-10 HACD2 HACD3 HADHA HADHB HAGH HAP1 HAX1 HBS1L HCN1 HCN2 HECW2 HELB HERC1 HERC2 HERC6 HGS HIP1 HIP1R HK1 HKDC1 HMGCL HMOX2 HNRNPC HNRNPD HNRNPK HNRNPL HNRNPM HNRNPR HNRNPU HOOK3 HPCA HSBP1 HSD17B10 HSDL1 HSPA9 HTRA1 HTRA2 HTT HUWE1 HYDIN HYOU1 ICAM5 ICMT IDH3A IDH3B ILF2 ILF3 ILK INPPL1 INSR INSRR IPO7 IPO8 IPO9 ISCA1 IST1 ITM2B ITM2C ITPR1 ITPR2 ITPR3 ITSN1 ITSN2 IVD JCAD JPH3 JPH4 KALRN KCNA1 KCNA2 KCNB1 KCNC1 KCNC2 KCNC3 KCND2 KCND3 KCNH1 KCNH7 KCNJ4 KCNN2 KCNN3 KCNQ1 KCNQ2 KCNQ3 KCNQ5 KCNU1 KCTD3 KCTD4 KCTD8 KDM3B KGD4 KIAA1217 KIF1A KIF27 KIF2A KIF2C KIF3A KIF3B KIF3C KIF5A KIF5B KIF5C KIFAP3 KLC1 KLC2 KLC4 KMT2A KNDC1 KPLCE KPNB1 KSR1 KTN1 L1CAM LACRT LACTB LAD1 LALBA LAMA1 LAMA2 LAMA3 LAMB2 LAMB4 LAMC1 LAMP1 LAMP5 LARP1 LASP1 LCN1 LDHA LDHB LETM1 LGI1 LGI2 LGI3 LIAS LIMA1 LIMD2 LIMS1 LIN7A LIN7C LMAN1 LMAN2 LMNA LMNB1 LMO7 LMTK3 LPIN3 LRCH1 LRCH2 LRCH3 LRP1 LRP1B LRP2 LRP5 LRRC7 LRRC9 LSAMP LSM12 LUZP1 LY6H LYST LZTS1 LZTS2 LZTS3 MACF1 MADD MAEA MAG MAGI1 MAGI2 MAGI3 MAIP1 MANF MAP1A MAP1B MAP1S MAP4 MAP6 MAP7 MAP9 MAPK8IP1 MAPK8IP2 MAPK8IP3 MAPT MARK1 MARK2 MARK3 MARK4 MAST1 MAST3 MATK MATR3 MBOAT7 MBP MCAT MCCC1 MCCC2 MCTP1 MCU MCUR1 MDGA2 MDN1 MECP2 MEST MFF MFN2 MFSD6 MGST3 MIB1 MIB2 MICOS13 MICU1 MINK1 MLC1 MLEC MLF2 MLH1 MLIP MMAA MMGT1 MMP17 MNS1 MOAP1 MOB4 MOBP MOCS1 MOG MOGS MOS MPC1 MPC2 MPP2 MPRIP MRI1 MRM3 MRPL58 MRTO4 MSI2 MT-ATP8 MT-CO1 MT-CO2 MTARC2 MTCH1 MTCH2 MTCL1 MTCL2 MTCL3 MTDH MTMR1 MTMR2 MTOR MTUS2 MTX2 MUC16 MUC19 MUL1 MVP MYADM MYEF2 MYH10 MYH11 MYH14 MYH9 MYL6 MYL6B MYLK4 MYO1B MYO1C MYO1D MYO1E MYO5A MYO5B MYO6 MYORG MYRIP MYT1L NADK NAMPT NAV1 NAV3 NBEA NCAM1 NCAM2 NCDN NCEH1 NCLN NCOA5 NCOR1 NCOR2 NDE1 NDEL1 NDRG2 NDRG3 NEBL NEFH NEFL NEFM NEGR1 NEK6 NEK7 NEMF NET1 NETO2 NF1 NFASC NFIA NFIB NFIX NFS1 NFXL1 NHSL1 NHSL2 NIN NKRF NLGN2 NLGN3 NLRP6 NLRX1 NOLC1 NOMO1 NONO NOP56 NOS1 NOS1AP NPM1 NPTN NPTX1 NPTX2 NPTXR NRCAM NRIP3 NRN1 NRP1 NSF NSMF NT5C3A NTM NTSR2 NUBP2 NUBPL NUCB1 NUCB2 NUDT21 NUFIP2 NUMB NUMBL NUP93 NWD2 NYAP1 ODR4 OGDHL OGT OLFM1 OLFM2 OLFM3 OMG OPA1 OPA3 OPCML ORC1 OS9 P3H2 PABPC1 PABPC4 PABPN1 PACS1 PADI2 PAFAH1B1 PAK3 PAK5 PALM PALM2AKAP2 PANK4 PANX2 PARD3 PARK7 PARL PARP1 PARP4 PCBP1 PCBP2 PCBP4 PCCA PCCB PCDH1 PCDH9 PCLO PCM1 PDCD6 PDE2A PDE4B PDE4D PDE8A PDIA3 PDIA6 PDK1 PDK2 PDK3 PDS5A PECR PELO PEX1 PEX14 PEX3 PEX5L PEX6 PGAM5 PGAP1 PGK1 PHB1 PHB2 PHF24 PHGDH PHKG2 PHYH PI4KA PIN1 PIP PISD PKD2 PKP1 PKP2 PKP4 PLCB1 PLCB4 PLCH2 PLD2 PLEC PLIN1 PLIN4 PLLP PLPP1 PLPP3 PLPP6 PMM1 PMPCB PNKD PNMA2 POLDIP3 POLR2B PON2 POP4 PORCN PPIA PPIB PPOX PPP1CA PPP1CB PPP1R12A PPP1R3A PPP2R1A PPP6R1 PPP6R2 PPTC7 PRAG1 PRDX1 PRDX2 PRDX3 PRDX4 PRDX5 PRDX6 PREB PRKAG2 PRKRA PRMT1 PRPF19 PRPS1 PRR7 PRRT1 PRRT2 PRRT3 PRSS3 PSD PSD3 PSMD1 PSMD2 PSMD3 PSMD4 PSMD5 PSMD6 PSMD8 PSMD9 PSPC1 PTCD3 PTGES2 PTN PTPRD PTPRM PTPRR PTPRS PUF60 PUM1 PUM2 PURA PURB PURG PUSL1 PXMP4 PYCR2 PYGB PYGM QTMAN RAB10 RAB12 RAB14 RAB15 RAB18 RAB1A RAB1B RAB21 RAB2A RAB2B RAB30 RAB31 RAB35 RAB3A RAB3B RAB3C RAB4A RAB4B RAB5A RAB5B RAB5C RAB6A RAB6B RAB7A RAB9A RABL6 RAC1 RACK1 RAF1 RALA RALB RALY RALYL RAN RAP2A RAP2B RAP2C RASA3 RASAL2 RBBP8 RBM14 RBM15 RBM25 RBM39 RBMX RBP1 RCN1 RCN2 RDH11 RDH13 RDH14 REEP1 REEP2 REEP3 REEP5 RELL2 RELN REPS1 RER1 RGS11 RGS17 RGS7 RGS7BP RGS9 RHEB RHOA RHOB RHOF RHOG RHOT1 RHOT2 RIMS1 RIMS2 RIMS4 RMDN3 RND2 RNF14 ROCK2 ROGDI ROS1 RPL14 RPN1 RPN2 RPP30 RPP40 RPS4X RPTOR RRAS RRAS2 RRBP1 RSU1 RTCA RTCB RTN1 RTN3 RTN4 RTRAF RUFY3 RYR1 RYR2 S1PR1 SACM1L SACS SAFB SAMM50 SAP18 SAR1A SARM1 SBF1 SCAI SCFD1 SCG2 SCN2A SCN2B SCO2 SCP2 SCRIB SDF2 SDHA SDHB SDK2 SEC13 SEC62 SELENOS SELENOT SF3A2 SF3A3 SF3B3 SFPQ SFXN1 SFXN3 SFXN5 SGIP1 SGPL1 SH2D5 SHFL SIDT1 SIDT2 SIK3 SIKE1 SIL1 SIRPA SKIC2 SKIC3 SKIC8 SKP1 SLC12A7 SLC18A3 SLC24A2 SLC25A10 SLC25A14 SLC25A16 SLC30A3 SLC32A1 SLK SLMAP SMAP2 SMC2 SMU1 SNAP91 SND1 SNPH SNRPA SNRPD1 SNRPD2 SNRPD3 SNTA1 SNTB1 SORBS3 SPAG1 SPAG9 SPCS3 SPECC1 SPECC1L SPEF2 SPEG SPG7 SPHK2 SPRY3 SPTA1 SPTBN1 SQOR SRP68 SRPK1 SRPK2 SRPRA SRPRB SRR SRSF1 SRSF3 SRSF5 SRSF7 SSBP1 SSBP2 SSH2 STAU1 STAU2 STK25 STK39 STK4 STMN2 STMN3 STON2 STRAP STRN STRN3 STRN4 STT3A STT3B STUB1 STUM STX12 STX16 STX1A STX1B STX5 STX6 STX7 STX8 SUGP2 SV2A SV2B SV2C SVOP SYCP2 SYN1 SYN2 SYN3 SYNC SYNE1 SYNE2 SYNJ1 SYNM SYNPO SYNPR SYT1 SYT11 SYT12 SYT17 SYT2 SYT3 SYT5 SYT7 SYTL5 SYVN1 SZT2 TAF15 TAMALIN TAMM41 TANC1 TANC2 TAOK1 TAOK3 TBK1 TBL2 TCAIM TDRD3 TECR TEFM TEN1 TENM2 TENM3 TENM4 TEP1 TES TFAM TFB1M TFG TFRC TGM1 TGM2 TGM3 THBS3 THEM6 THOC6 THY1 TIMM21 TIMM23 TIMM50 TJP2 TKT TLK1 TLK2 TLN1 TLN2 TMC3 TMCC1 TMCC2 TMCC3 TMCO1 TMED9 TMEM35A TMOD1 TMOD2 TMX1 TMX2 TMX3 TMX4 TNIK TNIP2 TNPO1 TNS3 TOM1 TOMM20 TOP1 TOP2A TOP2B TOP3B TPD52L1 TPD52L2 TPGS1 TPM1 TPM3 TPPP TRA2A TRA2B TRAF3 TRAM1 TRAP1 TRIM2 TRIM21 TRIM28 TRIM3 TRIM9 TRIO TRIOBP TRPM3 TRPV2 TSC1 TSC2 TTC3 TTC7B TTLL5 TTYH1 TUBGCP4 TUFM TUSC3 TWF1 TWNK TXNL1 TYW5 U2AF1 U2AF2 UBAC2 UBAP2 UBE2N UBE3B UBL4A UBR2 UBR4 UBTF UFL1 UFSP2 UGT8 ULK1 UPF1 UQCC1 UQCC2 UQCC5 UQCR10 UQCRC1 UQCRC2 UQCRH UQCRQ USO1 USP9X UTP20 UTP25 VAC14 VAMP1 VAMP2 VAMP3 VAMP7 VAPA VAPB VCAN VCL VDAC1 VDAC2 VDAC3 VGF VIPAS39 VPS11 VPS16 VPS18 VPS28 VPS39 VPS41 VPS45 VPS4A VPS4B VPS53 VTA1 VTI1A VTI1B VWA8 VWC2 VWC2L WASF1 WASF3 WDFY1 WDFY3 WDR18 WDR24 WDR26 WDR35 WDR37 WDR47 WDR48 WDR59 WDR7 WDR77 WDR82 WFS1 WNK1 WNK2 WWC1 WWP2 XIRP2 XKR4 XPO1 XPO7 XPR1 XRCC1 XRCC5 XRCC6 XYLT1 YKT6 YLPM1 ZFHX2 ZFR ZG16B ZNRD2 ZWINT

Column: 41467_2023_42517_MOESM4_ESM.xlsx-Fig_2b_c-Unnamed_1
Caption: Source Data
Genes (8): CNIH2 GRIA1 GRIA2 GRIA3 GRIA4 GSG1L PRRT1 SHISA9
